Paper: PMC6309423
Source: Rummagene, which extracts columns of genes from supplementary tables. Genes are given as human symbols even where the study used another organism, and not in the table's order.

Column: v1.xml-Table_2-Unnamed_0
Genes (29): ADM, ARL4D, BMAL1, CD6, CIITA, CYP4F22, DHRS9, EGR3, GLCCI1, ID1, IL27RA, IRAG2, KLF9, MERTK, MS4A1, MT1X, NRARP, PDE4B, PFKFB3, PHLPP1, PLIN2, PLK2, PLLP, RTP4, SERPINF2, SH3TC1, SLC6A6, SLFNL1, TMEM88
